Paper: PMC10919978
Source: Rummagene, which extracts columns of genes from supplementary tables. Genes are given as human symbols even where the study used another organism, and not in the table's order.

Column: 9069870.f1.docx-0-Unnamed_1
Genes (22): IL6, IL7, HGF, CCL7, IL4, IL18, CXCL9, CSF1, CXCL1, IL5, KITLG, IL10, CSF3, CCL27, IL17A, CCL5, TNFSF10, IL2, MIF, IL13, CCL2, IL9

Column: 9069870.f1.docx-1-Exposures
Genes (23): TNFSF10, CCL5, IL2, IL7, VEGFA, IL18, IL5, KITLG, CXCL1, IL10, CCL2, CSF1, CXCL9, CCL27, CSF3, IL4, IL9, IL13, IL17A, HGF, IL6, CCL7, MIF

Column: 9069870.f1.docx-3-Inverse_variance_weighted_1; 9069870.f1.docx-4-Cytokine
Genes (25): IL7, CCL27, VEGFA, IL6, CXCL8, CXCL1, MIF, HGF, IL4, IL17A, TNFSF10, CCL2, CCL7, IL18, CSF3, IL16, IL9, IL5, IL2, CCL5, IL13, KITLG, CXCL9, CSF1, IL10
